Source: Rummagene, which extracts columns of genes from supplementary tables. Genes are given as human symbols even where the study used another organism, and not in the table's order.

Genes (90): A2ML1, AIF1, AIM2, AQP8, ATP10B, BTK, BTNL8, C3AR1, CAPN8, CAPN9, CAV1, CD53, CD86, CDH26, CEACAM5, CEACAM6, CEL, CELA3A, CELA3B, CEP55, CLDN18, CLMB, CLPS, CPA1, CPA2, CTRB1, CTRB2, CTRC, CUZD1, CYBB, DOCK2, EDN3, EREG, FAM177B, FCER1G, GJB6, GP2, GPM6B, GPX2, GSDMC, HAVCR2, HMGA2, IHH, IVL, KLC3, KRT14, KRT5, KRT6A, L1CAM, LAPTM5, LOX, MS4A4A, MUC17, MUCL3, MYO7B, NCKAP1L, NIPAL4, NT5E, PAPPA, PHGR1, PLA2G1B, PMAIP1, PRSS1, PTHLH, PTPRC, REG1B, REG3G, RFX8, RGS20, RHCG, S100A2, SASH3, SDR16C5, SEMG1, SLC2A3, SLC9A3, SPI1, SULT1B1, SYCN, TFF1, TFF3, TGFBI, TLR8, TMEM40, TNC, TOX3, TSPAN8, TWIST1, TYROBP, WAS
Column: 41467_2023_42508_MOESM3_ESM.xlsx-Supplementary_Data_file_1-Gene
Caption: Supplementary Data 1-4

Paper: PMC10613206
